Paper: PMC11185188
Source: Rummagene, which extracts columns of genes from supplementary tables. Genes are given as human symbols even where the study used another organism, and not in the table's order.

Column: KNCL_15_2360196.nxml-Table_2-Sensitive_Factor
Genes (24): RPL32, U2AF2, CPSF2, PRPF6, RPL23, RPL13, SNRNP200, DDX19B, PRPF19, CPSF3, PRPF31, RPL29, PRPF8, RPL39, U2AF1, RPL35, CPSF1, RNMT, RPL34, RNGTT, CPSF4, SF3B1, RPL26, WDR33
